Gene lists read by software from the paper's tables and supplementary files (Rummagene). Names were converted to human gene symbols, whatever the organism studied; row order is not kept.

Genes (10): CXCR4 CX3CR1 TEP1 GRB2 REEP4 EEPD1 MYD88 PTPRC REEP3 CTLA4
Column: fcimb-13-1267629.nxml--Protein
Caption: EEPD1, MYD88 and downregulated (CTLA4, PTPRC, CXCR4, CX3CR1, and GRB2) proteins were compiled in **Table 1**  The top five of the upregulated and downregulated DEPs in the brains of T. gondii infected masked civetsREEP3REEP4TEP1EEPD1MYD88CTLA4PTPRCCXCR4CX3CR1GRB2

Paper: PMC10561248
